Paper: PMC10776601 (part 46 of 47)
Source: Rummagene, which extracts columns of genes from supplementary tables. Genes are given as human symbols even where the study used another organism, and not in the table's order.

Column: 41598_2024_51427_MOESM6_ESM.xlsx-1_Upreg_shScrTMZ_vs_shScrDMSO-Unnamed_41
Caption: and senescent cells without mitofusin 1 (shMfn1 TMZ) (Supplementary Fig. S3 and Supplementary Dataset **S5**)  Supplementary Dataset S3B
Genes (37): ACTL6A, AP1M1, ATG7, CSTB, DCTN1, DYNC1LI2, FASN, HSP90B1, NPLOC4, OAT, PAFAH1B1, PDGFA, PFN1, PPA2, PRDX5, PSMA1, PSMA2, PSMA6, PSMC2, PSMC4, PSMD11, PSMD13, PSME1, PSME2, RIGI, ROCK2, RPL12, RPL27A, RPS27, RPS3A, SPTB, STAT1, TUBB2A, TUBB4B, UBE2V1, UBE2V2, VCL

Column: 41598_2024_51427_MOESM6_ESM.xlsx-1_Upreg_shScrTMZ_vs_shScrDMSO-Unnamed_42
Caption: and senescent cells without mitofusin 1 (shMfn1 TMZ) (Supplementary Fig. S3 and Supplementary Dataset **S5**)  Supplementary Dataset S3B
Genes (31): ACTL6A, ATP6V1A, BLMH, CUL3, CUL5, DDX1, EIF3I, ENAH, GNB2, KPNB1, MASP1, MYL6, PPIA, PSMA1, PSMA2, PSMA7, PSMB4, PSMB6, PSMC2, PSMC4, PSMD11, PSME1, PSME2, PTPN11, RPS20, S100A11, SCFD1, TUBA4A, TXNDC5, VCP, VDAC2

Column: 41598_2024_51427_MOESM6_ESM.xlsx-1_Upreg_shScrTMZ_vs_shScrDMSO-Unnamed_43
Caption: and senescent cells without mitofusin 1 (shMfn1 TMZ) (Supplementary Fig. S3 and Supplementary Dataset **S5**)  Supplementary Dataset S3B
Genes (31): AP1M1, CDC42, CMPK1, EEF1A2, FASN, KPNB1, MASP1, PAFAH1B1, PDGFA, PGK1, PSMA1, PSMA2, PSMA6, PSMB5, PSMB6, PSMC2, PSMD11, PSMD13, PSME1, PSME2, PTPN11, RAP1GDS1, RPL11, RPL28, SPTBN2, UBA1, UBR4, VCL, VCP, YKT6, YWHAZ

Column: 41598_2024_51427_MOESM6_ESM.xlsx-1_Upreg_shScrTMZ_vs_shScrDMSO-Unnamed_44
Caption: and senescent cells without mitofusin 1 (shMfn1 TMZ) (Supplementary Fig. S3 and Supplementary Dataset **S5**)  Supplementary Dataset S3B
Genes (36): AP1M1, ARL2, ATP6V1B2, CALR, CDC42, CNN2, COX6B1, DYNC1LI2, GNB1, GNB2, MYL6, PAFAH1B1, PSMA2, PSMA7, PSMB2, PSMB7, PSMC2, PSMC4, PSMD11, PSME1, PSME2, ROCK1, RPL12, RPL36A, RPS20, RPS27, SBDS, SEC24B, STIP1, STXBP2, TXNDC5, UBE2V1, VCL, VCP, VPS25, YWHAZ

Column: 41598_2024_51427_MOESM6_ESM.xlsx-1_Upreg_shScrTMZ_vs_shScrDMSO-Unnamed_45
Caption: and senescent cells without mitofusin 1 (shMfn1 TMZ) (Supplementary Fig. S3 and Supplementary Dataset **S5**)  Supplementary Dataset S3B
Genes (32): ADH7, ATP6V0A1, ATP6V1B2, COX6B1, CUL5, EIF3E, PPIA, PSMA1, PSMA7, PSMB3, PSMB4, PSMB6, PSMB7, PSMC2, PSMD11, PSMD13, PSME1, PSME2, RPL11, RPL27A, RPS27L, SCFD1, STIP1, TJP1, TUBB2B, TXNDC5, UBE2V1, UBE2V2, VCL, VIM, VPS45, VTA1

Column: 41598_2024_51427_MOESM6_ESM.xlsx-1_Upreg_shScrTMZ_vs_shScrDMSO-Unnamed_46
Caption: and senescent cells without mitofusin 1 (shMfn1 TMZ) (Supplementary Fig. S3 and Supplementary Dataset **S5**)  Supplementary Dataset S3B
Genes (30): CDC42, CUL5, FARSA, FLNA, GNB1, GSTP1, HSP90B1, ISG15, KPNB1, M6PR, PRDX1, PRPF8, PSMA2, PSMA6, PSMB4, PSMB5, PSMC2, PSMD13, PSME1, PSME2, RPL36A, SCFD1, SEC24C, SNX3, SPTBN2, TJP1, TKT, TUBB2A, VAT1, VDAC2

Column: 41598_2024_51427_MOESM6_ESM.xlsx-1_Upreg_shScrTMZ_vs_shScrDMSO-Unnamed_47
Caption: and senescent cells without mitofusin 1 (shMfn1 TMZ) (Supplementary Fig. S3 and Supplementary Dataset **S5**)  Supplementary Dataset S3B
Genes (34): ARPC5, CKB, CTBP1, CUL3, DCTN1, EZR, FLNA, GNPDA1, IDH1, NLN, PFN1, PSMA6, PSMA7, PSMB1, PSMB2, PSMB5, PSMB6, PSMB7, PSMC4, PSME1, PSME2, RAB27A, RPL28, RPS23, RPS27, RPS27L, SEC24B, SUCLG1, TKT, UBR4, UTRN, VCL, VDAC2, VIM

Column: 41598_2024_51427_MOESM6_ESM.xlsx-1_Upreg_shScrTMZ_vs_shScrDMSO-Unnamed_48
Caption: and senescent cells without mitofusin 1 (shMfn1 TMZ) (Supplementary Fig. S3 and Supplementary Dataset **S5**)  Supplementary Dataset S3B
Genes (34): ARPC5, ATP6V1A, ATP6V1B2, CCT7, CDC42, CKB, CNN2, EEF2, EZR, GNPDA1, HPRT1, KPNB1, OTUB1, P4HB, PDHB, PFN1, PSMA1, PSMB2, PSMB3, PSMB4, PSMB6, PSMD13, PSME2, RAB27A, RIGI, RPL27A, RPL28, RPRD1B, RPS23, STIP1, STXBP2, USO1, VCP, VTA1

Column: 41598_2024_51427_MOESM6_ESM.xlsx-1_Upreg_shScrTMZ_vs_shScrDMSO-Unnamed_49
Caption: and senescent cells without mitofusin 1 (shMfn1 TMZ) (Supplementary Fig. S3 and Supplementary Dataset **S5**)  Supplementary Dataset S3B
Genes (31): ATP6V1A, CCT7, CNN2, CUL3, ISG15, M6PR, PAFAH1B1, PFN1, PSMA1, PSMA2, PSMA7, PSMB1, PSMB3, PSMB5, PSMB7, PSMC2, PSMC4, PSMD11, PSME2, RPL28, RPS20, RPS27, SCFD1, SEC23A, TIGAR, TJP1, TKT, UBR4, UTRN, VCP, YKT6

Column: 41598_2024_51427_MOESM6_ESM.xlsx-1_Upreg_shScrTMZ_vs_shScrDMSO-Unnamed_50
Caption: and senescent cells without mitofusin 1 (shMfn1 TMZ) (Supplementary Fig. S3 and Supplementary Dataset **S5**)  Supplementary Dataset S3B
Genes (27): ALDH7A1, APOD, ARL2, ARPC2, ARPC5, ATG7, CAMK2D, CCL5, COPS3, CTBP2, HSP90B1, PFN1, PRDX5, PSMA2, PSMB2, PSMB4, PSMB6, PSMB7, PSMC4, PSMD11, PSME1, RAB27A, RPL28, USP9X, VCP, VDAC2, YKT6

Column: 41598_2024_51427_MOESM6_ESM.xlsx-1_Upreg_shScrTMZ_vs_shScrDMSO-Unnamed_51
Caption: and senescent cells without mitofusin 1 (shMfn1 TMZ) (Supplementary Fig. S3 and Supplementary Dataset **S5**)  Supplementary Dataset S3B
Genes (28): ARPC3, ARPC5, ATP6V0A1, CAMK2D, CNN2, CUL5, CYB5R3, EZR, FASN, HSP90B1, KPNB1, MCAM, NECAP2, P4HB, PA2G4, PSMA2, PSMB1, PSMB3, PSMB4, PSMB5, PSMB7, PSMC2, PSMD11, PSME2, ROCK1, RPS23, STAT1, USP9X

Column: 41598_2024_51427_MOESM6_ESM.xlsx-1_Upreg_shScrTMZ_vs_shScrDMSO-Unnamed_52
Caption: and senescent cells without mitofusin 1 (shMfn1 TMZ) (Supplementary Fig. S3 and Supplementary Dataset **S5**)  Supplementary Dataset S3B
Genes (28): ARPC5, CTBP1, CUL5, EEF2, FASN, FN1, MCAM, PRDX4, PRDX5, PSMB1, PSMB2, PSMB4, PSMB5, PSMC2, PSMD11, PSMD13, PSME1, PTPN11, ROCK1, ROCK2, RPL27A, RPL28, RPS20, SEC23IP, SNX3, SPTBN2, STAT1, TJP1

Column: 41598_2024_51427_MOESM6_ESM.xlsx-1_Upreg_shScrTMZ_vs_shScrDMSO-Unnamed_53
Caption: and senescent cells without mitofusin 1 (shMfn1 TMZ) (Supplementary Fig. S3 and Supplementary Dataset **S5**)  Supplementary Dataset S3B
Genes (26): ARPC5, ATG7, BST2, CCT6A, COPS3, CTBP1, DCTN1, FN1, GNB2, MSN, NECAP1, PFN1, PRDX4, PSMB1, PSMB2, PSMB3, PSMB5, PSMC2, PSMD11, PSMD13, PSME1, PSME2, ROCK2, SCFD1, TIA1, TJP1

Column: 41598_2024_51427_MOESM6_ESM.xlsx-1_Upreg_shScrTMZ_vs_shScrDMSO-Unnamed_54
Caption: and senescent cells without mitofusin 1 (shMfn1 TMZ) (Supplementary Fig. S3 and Supplementary Dataset **S5**)  Supplementary Dataset S3B
Genes (27): AKR1B10, AMDHD2, AP1M1, ARPC2, CCT6A, CUL3, CYB5R3, DCTN1, GLO1, GNB1, GNPDA1, KPNB1, LIF, LTA4H, MCAM, NECAP2, PSMB1, PSMB2, PSMB3, PSMD13, PSME1, PSME2, PTPN11, ROCK1, RPL12, RPL28, RPS27

Column: 41598_2024_51427_MOESM6_ESM.xlsx-1_Upreg_shScrTMZ_vs_shScrDMSO-Unnamed_55
Caption: and senescent cells without mitofusin 1 (shMfn1 TMZ) (Supplementary Fig. S3 and Supplementary Dataset **S5**)  Supplementary Dataset S3B
Genes (28): ACTC1, AK2, ARPC2, ARPC3, CCL5, CCT8, DCTN1, FN1, GSTP1, IGFBP7, LAMTOR1, LTA4H, MSN, PAFAH1B1, PDGFA, PPFIBP1, PSMB3, PSMC4, PSME2, ROCK2, RPL11, RPL12, RPS2, RPS20, RPS23, RPS27, SEC23IP, SPTBN2

Column: 41598_2024_51427_MOESM6_ESM.xlsx-1_Upreg_shScrTMZ_vs_shScrDMSO-Unnamed_56
Caption: and senescent cells without mitofusin 1 (shMfn1 TMZ) (Supplementary Fig. S3 and Supplementary Dataset **S5**)  Supplementary Dataset S3B
Genes (23): ACTC1, ADH7, ARPC2, ARPC3, ARPC5, ATG7, CALR, CUL3, FASN, GSTP1, LAMTOR1, NAE1, NECAP1, PAIP1, PRDX2, PSMB1, PSMC4, PSMD13, PTPN11, RPL11, RPL36A, SEC24B, UBA3

Column: 41598_2024_51427_MOESM6_ESM.xlsx-1_Upreg_shScrTMZ_vs_shScrDMSO-Unnamed_57
Caption: and senescent cells without mitofusin 1 (shMfn1 TMZ) (Supplementary Fig. S3 and Supplementary Dataset **S5**)  Supplementary Dataset S3B
Genes (23): ADH5, AKR1B10, ARPC2, ARPC3, CAPZA1, CCT6A, CKB, CUL3, FLNA, NEK9, PRDX1, PSMC2, PTPN11, RIGI, RPL11, RPL12, RPL36A, RPS27, RPS27L, S100A11, SOD1, SPTBN2, USO1

Column: 41598_2024_51427_MOESM6_ESM.xlsx-1_Upreg_shScrTMZ_vs_shScrDMSO-Unnamed_58
Caption: and senescent cells without mitofusin 1 (shMfn1 TMZ) (Supplementary Fig. S3 and Supplementary Dataset **S5**)  Supplementary Dataset S3B
Genes (21): AP1M1, ARPC2, ARPC3, CAPZA2, CRMP1, EIF2B5, GBP2, GNAO1, ITM2C, LAMTOR1, LDHB, PGK1, PSMA7, PSMC4, RPL11, RPL36A, RPS2, RPS23, RPS27L, TUBB4B, VIM

Column: 41598_2024_51427_MOESM6_ESM.xlsx-1_Upreg_shScrTMZ_vs_shScrDMSO-Unnamed_59
Caption: and senescent cells without mitofusin 1 (shMfn1 TMZ) (Supplementary Fig. S3 and Supplementary Dataset **S5**)  Supplementary Dataset S3B
Genes (21): ARPC3, ATG7, CAPZA1, CKM, CRMP1, DLG1, FN1, LAMTOR1, LDHA, NAPG, PSMA7, PYGB, RPL27A, RPL36A, RPS27, RPS27L, STAT1, TXNDC5, VIM, VPS45, YWHAE

Column: 41598_2024_51427_MOESM6_ESM.xlsx-1_Upreg_shScrTMZ_vs_shScrDMSO-Unnamed_60
Caption: and senescent cells without mitofusin 1 (shMfn1 TMZ) (Supplementary Fig. S3 and Supplementary Dataset **S5**)  Supplementary Dataset S3B
Genes (19): AP1M1, ATP6V0A1, CAPZA1, CYB5R3, FERMT2, FN1, GOT2, GSK3B, HSP90AB1, HSP90B1, LAMTOR1, PSMA7, PSMB6, PSMC2, PSMC4, RPS27, RPS27L, SEC24C, TBCD

Column: 41598_2024_51427_MOESM6_ESM.xlsx-1_Upreg_shScrTMZ_vs_shScrDMSO-Unnamed_61
Caption: and senescent cells without mitofusin 1 (shMfn1 TMZ) (Supplementary Fig. S3 and Supplementary Dataset **S5**)  Supplementary Dataset S3B
Genes (20): ARPC2, B4GALT1, CAPZA2, CDC42, CRMP1, ESD, FERMT2, HSP90AB1, HSP90B1, IDH1, LIF, P4HB, PSMA7, PSMB6, PSMC2, PYCR3, RAB27A, RPS20, SPTBN2, VAT1

Column: 41598_2024_51427_MOESM6_ESM.xlsx-1_Upreg_shScrTMZ_vs_shScrDMSO-Unnamed_62
Caption: and senescent cells without mitofusin 1 (shMfn1 TMZ) (Supplementary Fig. S3 and Supplementary Dataset **S5**)  Supplementary Dataset S3B
Genes (20): ARPC1B, ARPC3, CDC42, EEF2, FAH, GSN, HSP90B1, MSN, PGK1, PRDX3, PSMA7, PSMB7, RPS23, SNX3, UBA3, VAT1, VIM, VPS45, VTA1, YWHAB

Column: 41598_2024_51427_MOESM6_ESM.xlsx-1_Upreg_shScrTMZ_vs_shScrDMSO-Unnamed_63
Caption: and senescent cells without mitofusin 1 (shMfn1 TMZ) (Supplementary Fig. S3 and Supplementary Dataset **S5**)  Supplementary Dataset S3B
Genes (16): AGL, ARPC1A, ARPC1B, ASS1, CALR, CP, FASN, FN1, IDH1, LTA4H, PRDX3, PSMB4, PSMB6, PSMB7, PTPN11, UBA1

Column: 41598_2024_51427_MOESM6_ESM.xlsx-1_Upreg_shScrTMZ_vs_shScrDMSO-Unnamed_64
Caption: and senescent cells without mitofusin 1 (shMfn1 TMZ) (Supplementary Fig. S3 and Supplementary Dataset **S5**)  Supplementary Dataset S3B
Genes (17): ARPC1A, BLMH, CDC42, EIF2S1, FN1, GDI2, GNB2, GSTM4, IDH1, ISG15, MSN, PRDX2, PSMB4, PSMB5, PSMB6, QDPR, SEC24C

Column: 41598_2024_51427_MOESM6_ESM.xlsx-1_Upreg_shScrTMZ_vs_shScrDMSO-Unnamed_65
Caption: and senescent cells without mitofusin 1 (shMfn1 TMZ) (Supplementary Fig. S3 and Supplementary Dataset **S5**)  Supplementary Dataset S3B
Genes (16): ALAD, CALR, CCT6A, CLTC, GNB1, GSTM2, ISG15, LIF, PRDX2, PSMB2, PSMB5, PSMB7, RAB27A, RPS27, SCFD1, SOD1

Column: 41598_2024_51427_MOESM6_ESM.xlsx-1_Upreg_shScrTMZ_vs_shScrDMSO-Unnamed_66
Caption: and senescent cells without mitofusin 1 (shMfn1 TMZ) (Supplementary Fig. S3 and Supplementary Dataset **S5**)  Supplementary Dataset S3B
Genes (17): ARPC5, BST2, COPS3, FERMT2, GSTM1, PA2G4, PPP3CA, PSMB2, PSMB3, PSMB4, PSMB5, PSMB7, PSMC4, RAB27A, RPLP0, SEC24C, STIP1

Column: 41598_2024_51427_MOESM6_ESM.xlsx-1_Upreg_shScrTMZ_vs_shScrDMSO-Unnamed_67
Caption: and senescent cells without mitofusin 1 (shMfn1 TMZ) (Supplementary Fig. S3 and Supplementary Dataset **S5**)  Supplementary Dataset S3B
Genes (16): ARPC5, CASP8, EEF2, GMDS, IDH1, MSN, NPLOC4, PRDX5, PSAT1, PSMB1, PSMB3, PSMB5, PSMC4, RPL7A, STIP1, YWHAE

Column: 41598_2024_51427_MOESM6_ESM.xlsx-1_Upreg_shScrTMZ_vs_shScrDMSO-Unnamed_68
Caption: and senescent cells without mitofusin 1 (shMfn1 TMZ) (Supplementary Fig. S3 and Supplementary Dataset **S5**)  Supplementary Dataset S3B
Genes (15): CAPZA1, CP, GOT2, GSK3B, ISG15, PGM2, PRDX5, PSMB1, PSMB2, PSMB4, RPL27A, RPS2, RPS27, TUBB4B, YWHAQ

Column: 41598_2024_51427_MOESM6_ESM.xlsx-1_Upreg_shScrTMZ_vs_shScrDMSO-Unnamed_69
Caption: and senescent cells without mitofusin 1 (shMfn1 TMZ) (Supplementary Fig. S3 and Supplementary Dataset **S5**)  Supplementary Dataset S3B
Genes (14): ARPC5, EEF2, EPHX1, HSP90AB1, ITGAV, PPFIBP1, PSMB3, PSMB4, PSMB5, PSMC2, RPL27A, RPS2, SPTBN2, YWHAG

Column: 41598_2024_51427_MOESM6_ESM.xlsx-1_Upreg_shScrTMZ_vs_shScrDMSO-Unnamed_70
Caption: and senescent cells without mitofusin 1 (shMfn1 TMZ) (Supplementary Fig. S3 and Supplementary Dataset **S5**)  Supplementary Dataset S3B
Genes (16): AMDHD2, B4GALT1, CPPED1, GCLC, GNB2, IDH2, LRRFIP1, PA2G4, PSMB1, PSMB2, PSMB5, RDX, RPS20, SPTBN2, UBA3, YWHAH

Column: 41598_2024_51427_MOESM6_ESM.xlsx-1_Upreg_shScrTMZ_vs_shScrDMSO-Unnamed_71
Caption: and senescent cells without mitofusin 1 (shMfn1 TMZ) (Supplementary Fig. S3 and Supplementary Dataset **S5**)  Supplementary Dataset S3B
Genes (16): ACTR3, BST2, EEF2, GNB1, MSN, PGM1, PSMB1, PSMB2, PSMB3, PYCR3, RDX, RPS2, RPS23, RPS27, VIM, YWHAB

Column: 41598_2024_51427_MOESM6_ESM.xlsx-1_Upreg_shScrTMZ_vs_shScrDMSO-Unnamed_72
Caption: and senescent cells without mitofusin 1 (shMfn1 TMZ) (Supplementary Fig. S3 and Supplementary Dataset **S5**)  Supplementary Dataset S3B
Genes (15): ACTR2, ARPC1B, ARPC2, BST2, CS, CTNNA2, CTSB, GNPDA1, IGFBP7, MSN, P4HB, PRDX1, PSMB3, PTPN11, UBA3

Column: 41598_2024_51427_MOESM6_ESM.xlsx-1_Upreg_shScrTMZ_vs_shScrDMSO-Unnamed_73
Caption: and senescent cells without mitofusin 1 (shMfn1 TMZ) (Supplementary Fig. S3 and Supplementary Dataset **S5**)  Supplementary Dataset S3B
Genes (15): ABCE1, ACTR3, ARPC1A, ARPC2, ARPC3, ARPC5, HSP90AA1, PRDX1, PSMB1, PTPN11, QDPR, RPS2, RPS20, SPTBN2, VAPA

Column: 41598_2024_51427_MOESM6_ESM.xlsx-1_Upreg_shScrTMZ_vs_shScrDMSO-Unnamed_74
Caption: and senescent cells without mitofusin 1 (shMfn1 TMZ) (Supplementary Fig. S3 and Supplementary Dataset **S5**)  Supplementary Dataset S3B
Genes (15): ARPC3, ARPC5, CAP1, CLTC, DLG1, GCLC, NAE1, PKLR, PSMB1, PSMC2, RIGI, RPL27A, RPS3A, SERPINH1, UBA1

Column: 41598_2024_51427_MOESM6_ESM.xlsx-1_Upreg_shScrTMZ_vs_shScrDMSO-Unnamed_75
Caption: and senescent cells without mitofusin 1 (shMfn1 TMZ) (Supplementary Fig. S3 and Supplementary Dataset **S5**)  Supplementary Dataset S3B
Genes (13): ACTR2, CALR, DLG1, DYNLL1, GNB2, IGFBP7, LAMTOR1, PPP3CA, RDX, RPS27, SERPINH1, UBA3, YKT6

Column: 41598_2024_51427_MOESM6_ESM.xlsx-1_Upreg_shScrTMZ_vs_shScrDMSO-Unnamed_76
Caption: and senescent cells without mitofusin 1 (shMfn1 TMZ) (Supplementary Fig. S3 and Supplementary Dataset **S5**)  Supplementary Dataset S3B
Genes (14): AKR1B10, ARPC2, CASP8, CCT2, FARSA, GNB1, IGFBP7, ITM2C, MSN, RPS2, RPS27, SPTBN2, UBA1, YWHAZ

Column: 41598_2024_51427_MOESM6_ESM.xlsx-1_Upreg_shScrTMZ_vs_shScrDMSO-Unnamed_77
Caption: and senescent cells without mitofusin 1 (shMfn1 TMZ) (Supplementary Fig. S3 and Supplementary Dataset **S5**)  Supplementary Dataset S3B
Genes (13): ARPC2, BLMH, CAPZB, FASN, HSP90AA1, PSMA6, PSMC4, PTPN11, RIGI, RPS2, RPS20, SEC24B, ST13

Column: 41598_2024_51427_MOESM6_ESM.xlsx-1_Upreg_shScrTMZ_vs_shScrDMSO-Unnamed_78
Caption: and senescent cells without mitofusin 1 (shMfn1 TMZ) (Supplementary Fig. S3 and Supplementary Dataset **S5**)  Supplementary Dataset S3B
Genes (12): ARPC3, ARPC5, CALR, DUSP3, HSPA4, PSMA1, PSMC4, RPL27A, RPS23, ST13, USP9X, YWHAQ

Column: 41598_2024_51427_MOESM6_ESM.xlsx-1_Upreg_shScrTMZ_vs_shScrDMSO-Unnamed_79
Caption: and senescent cells without mitofusin 1 (shMfn1 TMZ) (Supplementary Fig. S3 and Supplementary Dataset **S5**)  Supplementary Dataset S3B
Genes (12): ANXA2, ARF3, ARPC3, DLG1, FN1, GNB2, HSPA4, ITGAV, PSMA2, PTGES3, RIGI, RPL27A

Column: 41598_2024_51427_MOESM6_ESM.xlsx-1_Upreg_shScrTMZ_vs_shScrDMSO-Unnamed_80
Caption: and senescent cells without mitofusin 1 (shMfn1 TMZ) (Supplementary Fig. S3 and Supplementary Dataset **S5**)  Supplementary Dataset S3B
Genes (13): COMMD3, GFM1, GNB1, IDH1, ITM2C, PRKG1, PSMC2, PTGES3, RAB27A, RPL27A, RPS23, RPS27, SEC23A

Column: 41598_2024_51427_MOESM6_ESM.xlsx-1_Upreg_shScrTMZ_vs_shScrDMSO-Unnamed_81
Caption: and senescent cells without mitofusin 1 (shMfn1 TMZ) (Supplementary Fig. S3 and Supplementary Dataset **S5**)  Supplementary Dataset S3B
Genes (13): ARPC2, B4GALT1, DYNLL1, EIF2S1, IDH1, MMS19, PSMC2, PYGB, ROCK1, RPS20, TUBB4B, YWHAE, YWHAG

Column: 41598_2024_51427_MOESM6_ESM.xlsx-1_Upreg_shScrTMZ_vs_shScrDMSO-Unnamed_82
Caption: and senescent cells without mitofusin 1 (shMfn1 TMZ) (Supplementary Fig. S3 and Supplementary Dataset **S5**)  Supplementary Dataset S3B
Genes (12): EEF2, EIF2S1, GSK3B, HSP90AB1, PSMA6, PSMC4, ROCK2, RPLP0, RPS20, RPS23, SOD3, YWHAH

Column: 41598_2024_51427_MOESM6_ESM.xlsx-1_Upreg_shScrTMZ_vs_shScrDMSO-Unnamed_83
Caption: and senescent cells without mitofusin 1 (shMfn1 TMZ) (Supplementary Fig. S3 and Supplementary Dataset **S5**)  Supplementary Dataset S3B
Genes (12): ACO2, ACTR3, ARPC3, B4GALT1, CP, HSP90AB1, PKM, RPL12, RPS23, SOD1, SOD3, TUBA1C

Column: 41598_2024_51427_MOESM6_ESM.xlsx-1_Upreg_shScrTMZ_vs_shScrDMSO-Unnamed_84
Caption: and senescent cells without mitofusin 1 (shMfn1 TMZ) (Supplementary Fig. S3 and Supplementary Dataset **S5**)  Supplementary Dataset S3B
Genes (11): ACTR2, B4GALT1, COPS3, GCLC, PSMA1, RPL11, RPL27A, RPL7A, RPS23, SOD1, YWHAB

Column: 41598_2024_51427_MOESM6_ESM.xlsx-1_Upreg_shScrTMZ_vs_shScrDMSO-Unnamed_85
Caption: and senescent cells without mitofusin 1 (shMfn1 TMZ) (Supplementary Fig. S3 and Supplementary Dataset **S5**)  Supplementary Dataset S3B
Genes (11): ARF3, ARPC1B, CCT2, GCLC, NPLOC4, PPP3CA, PSMA2, PSMC2, RPL36A, SEC23IP, YWHAB

Column: 41598_2024_51427_MOESM6_ESM.xlsx-1_Upreg_shScrTMZ_vs_shScrDMSO-Unnamed_86
Caption: and senescent cells without mitofusin 1 (shMfn1 TMZ) (Supplementary Fig. S3 and Supplementary Dataset **S5**)  Supplementary Dataset S3B
Genes (10): ARPC1A, ARPC1B, ATP6V1B2, HSP90AA1, NPLOC4, PYGB, RPS20, RPS27, RPS27L, UCHL1

Column: 41598_2024_51427_MOESM6_ESM.xlsx-1_Upreg_shScrTMZ_vs_shScrDMSO-Unnamed_87
Caption: and senescent cells without mitofusin 1 (shMfn1 TMZ) (Supplementary Fig. S3 and Supplementary Dataset **S5**)  Supplementary Dataset S3B
Genes (11): ALDOC, ANXA1, ATP1A2, CLTC, GBE1, HSP90AB1, NAGK, PSMC4, RPS23, RPS27, TUBA1A

Column: 41598_2024_51427_MOESM6_ESM.xlsx-1_Upreg_shScrTMZ_vs_shScrDMSO-Unnamed_88
Caption: and senescent cells without mitofusin 1 (shMfn1 TMZ) (Supplementary Fig. S3 and Supplementary Dataset **S5**)  Supplementary Dataset S3B
Genes (9): ARPC1A, B4GALT1, CAPZB, CD47, DUSP3, PSMA7, PSMC4, RPL27A, RPLP0

Column: 41598_2024_51427_MOESM6_ESM.xlsx-1_Upreg_shScrTMZ_vs_shScrDMSO-Unnamed_89
Caption: and senescent cells without mitofusin 1 (shMfn1 TMZ) (Supplementary Fig. S3 and Supplementary Dataset **S5**)  Supplementary Dataset S3B
Genes (9): ADAMTS1, CAPZA1, CLTC, DYNLL1, GDI2, HIBADH, PAFAH1B2, PSMB6, RPL27A

Column: 41598_2024_51427_MOESM6_ESM.xlsx-1_Upreg_shScrTMZ_vs_shScrDMSO-Unnamed_90
Caption: and senescent cells without mitofusin 1 (shMfn1 TMZ) (Supplementary Fig. S3 and Supplementary Dataset **S5**)  Supplementary Dataset S3B
Genes (9): ALAD, CAPZA1, CDC42, CSTB, GBE1, NANS, PSMC2, RPLP0, SPTB

Column: 41598_2024_51427_MOESM6_ESM.xlsx-1_Upreg_shScrTMZ_vs_shScrDMSO-Unnamed_91
Caption: and senescent cells without mitofusin 1 (shMfn1 TMZ) (Supplementary Fig. S3 and Supplementary Dataset **S5**)  Supplementary Dataset S3B
Genes (9): CAPZA2, CCT3, PPP3CA, PSMB7, PSMC2, ROCK1, RPL7A, RPLP0, YWHAZ

Column: 41598_2024_51427_MOESM6_ESM.xlsx-1_Upreg_shScrTMZ_vs_shScrDMSO-Unnamed_92
Caption: and senescent cells without mitofusin 1 (shMfn1 TMZ) (Supplementary Fig. S3 and Supplementary Dataset **S5**)  Supplementary Dataset S3B
Genes (10): AKR1B1, CAPZA2, CASP8, EIF5B, GSTP1, GYS1, PSMA6, PSMB4, RPS20, UBA3

Column: 41598_2024_51427_MOESM6_ESM.xlsx-1_Upreg_shScrTMZ_vs_shScrDMSO-Unnamed_93
Caption: and senescent cells without mitofusin 1 (shMfn1 TMZ) (Supplementary Fig. S3 and Supplementary Dataset **S5**)  Supplementary Dataset S3B
Genes (10): ATIC, CAPZB, CCT2, DBI, LAMTOR1, PSMA1, PSMA7, PSMB5, RPS20, UBA1

Column: 41598_2024_51427_MOESM6_ESM.xlsx-1_Upreg_shScrTMZ_vs_shScrDMSO-Unnamed_94
Caption: and senescent cells without mitofusin 1 (shMfn1 TMZ) (Supplementary Fig. S3 and Supplementary Dataset **S5**)  Supplementary Dataset S3B
Genes (9): CASP8, COMMD10, CROT, LAMTOR1, P4HB, PGM2, PSMA2, PSMB2, PSMB6

Column: 41598_2024_51427_MOESM6_ESM.xlsx-1_Upreg_shScrTMZ_vs_shScrDMSO-Unnamed_95
Caption: and senescent cells without mitofusin 1 (shMfn1 TMZ) (Supplementary Fig. S3 and Supplementary Dataset **S5**)  Supplementary Dataset S3B
Genes (9): ACTL6A, ATP6V1B2, CALR, CDC42, CSAD, ITGAV, P4HB, PSMB3, YWHAQ

Column: 41598_2024_51427_MOESM6_ESM.xlsx-1_Upreg_shScrTMZ_vs_shScrDMSO-Unnamed_96
Caption: and senescent cells without mitofusin 1 (shMfn1 TMZ) (Supplementary Fig. S3 and Supplementary Dataset **S5**)  Supplementary Dataset S3B
Genes (10): ADAMTS1, ALAD, CALR, COMMD3, DBN1, LRRFIP1, PSMB1, PSMB7, RPS23, SEC24C

Column: 41598_2024_51427_MOESM6_ESM.xlsx-1_Upreg_shScrTMZ_vs_shScrDMSO-Unnamed_97
Caption: and senescent cells without mitofusin 1 (shMfn1 TMZ) (Supplementary Fig. S3 and Supplementary Dataset **S5**)  Supplementary Dataset S3B
Genes (9): LRRFIP1, PAFAH1B1, PRKG1, PSMB4, RIGI, RPL7A, RPS2, RPS23, RPS3A

Column: 41598_2024_51427_MOESM6_ESM.xlsx-1_Upreg_shScrTMZ_vs_shScrDMSO-Unnamed_98
Caption: and senescent cells without mitofusin 1 (shMfn1 TMZ) (Supplementary Fig. S3 and Supplementary Dataset **S5**)  Supplementary Dataset S3B
Genes (7): CAMK2D, CUL4B, DYNLL1, GYS1, PGM1, PSMB5, SEC24B

Column: 41598_2024_51427_MOESM6_ESM.xlsx-1_Upreg_shScrTMZ_vs_shScrDMSO-Unnamed_99
Caption: and senescent cells without mitofusin 1 (shMfn1 TMZ) (Supplementary Fig. S3 and Supplementary Dataset **S5**)  Supplementary Dataset S3B
Genes (7): ATIC, CTSB, PSMB2, ROCK1, SPTB, STAT1, YWHAG

Column: 41598_2024_51427_MOESM6_ESM.xlsx-1_Upreg_shScrTMZ_vs_shScrDMSO-Unnamed_100
Caption: and senescent cells without mitofusin 1 (shMfn1 TMZ) (Supplementary Fig. S3 and Supplementary Dataset **S5**)  Supplementary Dataset S3B
Genes (7): ACTR3, CNBP, DARS1, IMPA1, PSMB3, ROCK2, YWHAH

Column: 41598_2024_51427_MOESM6_ESM.xlsx-1_Upreg_shScrTMZ_vs_shScrDMSO-Unnamed_101
Caption: and senescent cells without mitofusin 1 (shMfn1 TMZ) (Supplementary Fig. S3 and Supplementary Dataset **S5**)  Supplementary Dataset S3B
Genes (7): ACADL, ACTR3, CAP1, EEF1G, PSMB1, PTGES3, RAP1GDS1

Column: 41598_2024_51427_MOESM6_ESM.xlsx-1_Upreg_shScrTMZ_vs_shScrDMSO-Unnamed_102
Caption: and senescent cells without mitofusin 1 (shMfn1 TMZ) (Supplementary Fig. S3 and Supplementary Dataset **S5**)  Supplementary Dataset S3B
Genes (6): ACP6, ACTR2, CCT8, PDHB, PSMA6, PTPN11

Column: 41598_2024_51427_MOESM6_ESM.xlsx-1_Upreg_shScrTMZ_vs_shScrDMSO-Unnamed_103
Caption: and senescent cells without mitofusin 1 (shMfn1 TMZ) (Supplementary Fig. S3 and Supplementary Dataset **S5**)  Supplementary Dataset S3B
Genes (7): CCT2, GSN, HSP90AA1, PGM2, PSMA7, TJP1, TUBB2B

Column: 41598_2024_51427_MOESM6_ESM.xlsx-1_Upreg_shScrTMZ_vs_shScrDMSO-Unnamed_104
Caption: and senescent cells without mitofusin 1 (shMfn1 TMZ) (Supplementary Fig. S3 and Supplementary Dataset **S5**)  Supplementary Dataset S3B
Genes (7): AGL, DCXR, HSP90AA1, PHGDH, PSMB6, PSMC4, RCN1

Column: 41598_2024_51427_MOESM6_ESM.xlsx-1_Upreg_shScrTMZ_vs_shScrDMSO-Unnamed_105
Caption: and senescent cells without mitofusin 1 (shMfn1 TMZ) (Supplementary Fig. S3 and Supplementary Dataset **S5**)  Supplementary Dataset S3B
Genes (7): ANXA1, CDC42, PGLS, PSMC2, PTPN11, RPS3A, TUBB2A

Column: 41598_2024_51427_MOESM6_ESM.xlsx-1_Upreg_shScrTMZ_vs_shScrDMSO-Unnamed_106
Caption: and senescent cells without mitofusin 1 (shMfn1 TMZ) (Supplementary Fig. S3 and Supplementary Dataset **S5**)  Supplementary Dataset S3B
Genes (7): DUSP3, DYNLL1, ENOPH1, PSMA1, PSMB7, TUBB4B, VPS45

Column: 41598_2024_51427_MOESM6_ESM.xlsx-1_Upreg_shScrTMZ_vs_shScrDMSO-Unnamed_107
Caption: and senescent cells without mitofusin 1 (shMfn1 TMZ) (Supplementary Fig. S3 and Supplementary Dataset **S5**)  Supplementary Dataset S3B
Genes (7): ANXA2, CPPED1, PGM1, PSMA2, PSMB4, SEC24C, YWHAZ

Column: 41598_2024_51427_MOESM6_ESM.xlsx-1_Upreg_shScrTMZ_vs_shScrDMSO-Unnamed_108
Caption: and senescent cells without mitofusin 1 (shMfn1 TMZ) (Supplementary Fig. S3 and Supplementary Dataset **S5**)  Supplementary Dataset S3B
Genes (6): CBR1, COMMD3, EEF1D, EEF1G, GNPDA1, PSMB5

Column: 41598_2024_51427_MOESM6_ESM.xlsx-1_Upreg_shScrTMZ_vs_shScrDMSO-Unnamed_109
Caption: and senescent cells without mitofusin 1 (shMfn1 TMZ) (Supplementary Fig. S3 and Supplementary Dataset **S5**)  Supplementary Dataset S3B
Genes (6): DYNLL1, HSP90AA1, PSMA6, PSMB2, TCP1, VAPA

Column: 41598_2024_51427_MOESM6_ESM.xlsx-1_Upreg_shScrTMZ_vs_shScrDMSO-Unnamed_110
Caption: and senescent cells without mitofusin 1 (shMfn1 TMZ) (Supplementary Fig. S3 and Supplementary Dataset **S5**)  Supplementary Dataset S3B
Genes (6): PFDN5, PSMA1, PSMB3, PSMC4, TPI1, YWHAZ

Column: 41598_2024_51427_MOESM6_ESM.xlsx-1_Upreg_shScrTMZ_vs_shScrDMSO-Unnamed_111
Caption: and senescent cells without mitofusin 1 (shMfn1 TMZ) (Supplementary Fig. S3 and Supplementary Dataset **S5**)  Supplementary Dataset S3B
Genes (6): CAPZA1, CCL5, ENAH, HMGCS1, OTUB1, PSMA2

Column: 41598_2024_51427_MOESM6_ESM.xlsx-1_Upreg_shScrTMZ_vs_shScrDMSO-Unnamed_112
Caption: and senescent cells without mitofusin 1 (shMfn1 TMZ) (Supplementary Fig. S3 and Supplementary Dataset **S5**)  Supplementary Dataset S3B
Genes (6): ALDOB, DCXR, PSMA6, PSMB1, PSMC2, SEC23A

Column: 41598_2024_51427_MOESM6_ESM.xlsx-1_Upreg_shScrTMZ_vs_shScrDMSO-Unnamed_113
Caption: and senescent cells without mitofusin 1 (shMfn1 TMZ) (Supplementary Fig. S3 and Supplementary Dataset **S5**)  Supplementary Dataset S3B
Genes (6): CAPZA2, DCTN1, FLNA, SEC23A, SORD, VAMP7

Column: 41598_2024_51427_MOESM6_ESM.xlsx-1_Upreg_shScrTMZ_vs_shScrDMSO-Unnamed_114
Caption: and senescent cells without mitofusin 1 (shMfn1 TMZ) (Supplementary Fig. S3 and Supplementary Dataset **S5**)  Supplementary Dataset S3B
Genes (6): AKR1A1, CAMK2D, CKB, LAMTOR1, PKM, RPL12

Column: 41598_2024_51427_MOESM6_ESM.xlsx-1_Upreg_shScrTMZ_vs_shScrDMSO-Unnamed_115
Caption: and senescent cells without mitofusin 1 (shMfn1 TMZ) (Supplementary Fig. S3 and Supplementary Dataset **S5**)  Supplementary Dataset S3B
Genes (5): ABHD14B, AHCY, CCT7, PSMA1, RPL11

Column: 41598_2024_51427_MOESM6_ESM.xlsx-1_Upreg_shScrTMZ_vs_shScrDMSO-Unnamed_116
Caption: and senescent cells without mitofusin 1 (shMfn1 TMZ) (Supplementary Fig. S3 and Supplementary Dataset **S5**)  Supplementary Dataset S3B
Genes (5): AMPD2, PSMA2, ROCK1, USO1, YKT6

Column: 41598_2024_51427_MOESM6_ESM.xlsx-1_Upreg_shScrTMZ_vs_shScrDMSO-Unnamed_117
Caption: and senescent cells without mitofusin 1 (shMfn1 TMZ) (Supplementary Fig. S3 and Supplementary Dataset **S5**)  Supplementary Dataset S3B
Genes (5): ROCK2, RPL36A, RPS3A, TCP1, USP9X

Column: 41598_2024_51427_MOESM6_ESM.xlsx-1_Upreg_shScrTMZ_vs_shScrDMSO-Unnamed_118
Caption: and senescent cells without mitofusin 1 (shMfn1 TMZ) (Supplementary Fig. S3 and Supplementary Dataset **S5**)  Supplementary Dataset S3B
Genes (5): ATP6V1B2, DCTN1, PTGR2, RPS27L, STAT1

Column: 41598_2024_51427_MOESM6_ESM.xlsx-1_Upreg_shScrTMZ_vs_shScrDMSO-Unnamed_119
Caption: and senescent cells without mitofusin 1 (shMfn1 TMZ) (Supplementary Fig. S3 and Supplementary Dataset **S5**)  Supplementary Dataset S3B
Genes (5): ALDOC, DARS1, PSMA7, PTGES3, RPL12

Column: 41598_2024_51427_MOESM6_ESM.xlsx-1_Upreg_shScrTMZ_vs_shScrDMSO-Unnamed_120
Caption: and senescent cells without mitofusin 1 (shMfn1 TMZ) (Supplementary Fig. S3 and Supplementary Dataset **S5**)  Supplementary Dataset S3B
Genes (5): CD47, NAPG, PSMA6, PTPN11, RPL11

Column: 41598_2024_51427_MOESM6_ESM.xlsx-1_Upreg_shScrTMZ_vs_shScrDMSO-Unnamed_121
Caption: and senescent cells without mitofusin 1 (shMfn1 TMZ) (Supplementary Fig. S3 and Supplementary Dataset **S5**)  Supplementary Dataset S3B
Genes (5): PAFAH1B2, PPP1CA, PSMB6, RPL36A, UGDH

Column: 41598_2024_51427_MOESM6_ESM.xlsx-1_Upreg_shScrTMZ_vs_shScrDMSO-Unnamed_122
Caption: and senescent cells without mitofusin 1 (shMfn1 TMZ) (Supplementary Fig. S3 and Supplementary Dataset **S5**)  Supplementary Dataset S3B
Genes (5): CSTB, PKM, PSMB7, RPS27L, TJP1

Column: 41598_2024_51427_MOESM6_ESM.xlsx-1_Upreg_shScrTMZ_vs_shScrDMSO-Unnamed_123
Caption: and senescent cells without mitofusin 1 (shMfn1 TMZ) (Supplementary Fig. S3 and Supplementary Dataset **S5**)  Supplementary Dataset S3B
Genes (5): ACTC1, ATP1A2, PSMA1, PSMB4, SEC23A

Column: 41598_2024_51427_MOESM6_ESM.xlsx-1_Upreg_shScrTMZ_vs_shScrDMSO-Unnamed_124
Caption: and senescent cells without mitofusin 1 (shMfn1 TMZ) (Supplementary Fig. S3 and Supplementary Dataset **S5**)  Supplementary Dataset S3B
Genes (5): CAMK2D, PSMA2, PSMA7, PSMB5, VAPA
